Gene lists read by software from the paper's tables and supplementary files (Rummagene). Names were converted to human gene symbols, whatever the organism studied; row order is not kept.

Genes (18): ABCC1, BCL11A, CLASRP, FAAH, GHR, GRK3, GRM3, HAS1, HSPG2, HTR2A, ISG15, KLK2, MAP3K6, PDE4B, POPDC3, PRKAG2, TNFRSF11A, VWF
Column: v1.xml-Table_2-Unnamed_2; v1.xml-Table_3-Unnamed_1

Genes (5): ABCC1, FAAH, PDE4B, POPDC3, TNFRSF11A
Column: v1.xml-Table_4-Unnamed_1

Paper: PMC3654537
